Paper: PMC10349180
Gene lists read by software from the paper's tables and supplementary files (Rummagene). Names were converted to human gene symbols, whatever the organism studied; row order is not kept.

Column: Table_1.docx-0-Sample_name
Caption: G7, G3, and B1, B3, B5, B7 and B13. Detailed information is listed in **Supplementary Table S1**  Click here for additional data file
Genes (6): BAG6, CD80, GPANK1, MSH5, NDUFA5, PRB3
